Paper: PMC3109269
Gene lists read by software from the paper's tables and supplementary files (Rummagene). Names were converted to human gene symbols, whatever the organism studied; row order is not kept.

Column: onc2010627x4.xls-Sheet1-PF670462_10_μM_FDR_0_0004
Caption: Click here for additional data file
Genes (61): KDM4A IL6ST GAPVD1 HAUS3 CNEP1R1 RASA1 OGA H3-3B MTF2 PURB STK17B RBM22 UBC HEXIM1 JAK1 YTHDF2 ARHGEF18 TNPO3 ZFP36 RRP8 KPNA2 RNF115 GMFB ITCH CCDC97 TRIM37 GNPDA2 UGCG SLC38A2 RABIF PPP1R15B ZRANB2 ZFR RAPGEF2 BHLHE40 SRSF4 PTPN1 MPZL1 WASL RAD1 ATP6V1C1 PDP1 FZD6 CDV3 NFIL3 ATAD5 ATAD2 MED13 TAX1BP3 RAB22A PGM2L1 ZC3HAV1 AXIN2 TMEM170A JPT1 RBMS1 TNRC6A RRM2 TUT7 CTCF ANKRD49

Column: onc2010627x4.xls-Sheet1-Unnamed_1
Caption: Click here for additional data file
Genes (41): ZNF586 SCYL2 YTHDC1 CHD2 SGCB FOXO3 PNPLA8 FBXL3 NUP62 CSNK1A1 TYW3 MAPK1IP1L ANKRD37 STAM2 WDR73 TRIM33 PDPK1 CCS PTPN21 CENPN USP1 ZNF207 CPAP SOX4 WSB1 SAE1 H2AX MORF4L2 KCTD11 SS18 ANKRD12 AZIN1 NPC1 NBR1 SMAD5 WDR33 PURA DYNLL2 ZCCHC17 FEN1 CLIP1

Column: onc2010627x4.xls-Sheet1-Unnamed_2
Caption: Click here for additional data file
Genes (60): DCP1B IFRD1 POLR1D RALGAPB AIMP2 P3H4 DDX31 HDDC2 UTP4 BTG2 TRIAP1 CEACAM1 CFLAR IKBIP EIF2AK4 TOMM20 BAG1 STT3B PSMA3 SEMA3B AZI2 CSNK1E ZBTB2 RAB29 FAM199X GULP1 SAV1 RABL6 PCDH7 MAP3K20 SRSF8 PTP4A1 DPY19L4 CLDN2 RNF220 RPL31 TNIK DRC8 MDM2 EIF4G3 MAL2 C1orf116 KITLG CDC50A CSTF3 CCDC90B SLTM WDR36 SDC1 DDB2 GDF15 LYRM4 SUB1 UFM1 CDIN1 NOSTRIN BAX MRPS15 EI24 FAM168A

Column: onc2010627x4.xls-Sheet1-IC261_340_nM_FDR_0_01
Caption: Click here for additional data file
Genes (63): ZNF585A SON MKNK2 PAPOLA HUS1 NPAT SLC23A2 STXBP1 UBE2D4 WDCP MIB1 SRGAP2C POP4 RAB28 ZNF503 SP4 E2F7 KLHL9 ESCO1 TMEM50B RIC8B MRPS22 PUS3 RO60 BDP1 ZC2HC1A KDM5A SGK3 ELOA EIF4G1 AAMDC CALM1 MEGF9 PIAS3 RBSN RGS2 ERCC6 OTUD6B SLC25A44 TBC1D20 BCL2L11 PTGR1 TTC3 UBN1 CBLB TMEM138 TRIR BBS4 TMEM263 GPATCH11 ALS2 TBC1D8 ZNF318 ZNF292 ORMDL1 TAOK3 CERT1 IMPA1 PDE7A TWF1 NBN TMEM184C ZYG11B

Column: onc2010627x4.xls-Sheet1-Unnamed_5
Caption: Click here for additional data file
Genes (19): CHI3L1 FAM171A1 KRT80 NEK6 KLF5 NUFIP2 USP39 L3MBTL3 MARCKS CPPED1 SH3BGRL2 ATP2C1 GLUL FLRT3 IER2 ARHGAP18 DCP1A SHANK2 HNRNPA3
